Paper: PMC10207743
Gene lists read by software from the paper's tables and supplementary files (Rummagene). Names were converted to human gene symbols, whatever the organism studied; row order is not kept.

Column: 13293_2023_515_MOESM2_ESM.xlsx-AMY-Gene
Caption: identified male-biased and female-biased genes in each individual dataset using differential expression analysis (p-value \documentclass[1**2**)  Additional file 2. The table of female-biased gene in each brain regions with chromosome information and check-tick in all datasets used in this study
Genes (12): TAS2R50, KITLG, FCER1A, MSTN, PUDP, RIMKLB, ZFX, ULBP1, PNPLA4, ANKRD49, COL4A5, EGFR

Column: 13293_2023_515_MOESM2_ESM.xlsx-CBC-Gene
Genes (61): CP, B3GALT2, MT2A, S100A8, SP6, ZNF91, CHL1, FKBP5, PPFIA2, STS, ISLR2, MT1A, DCC, ZNF618, GCSAML, SLC44A5, FOXP2, IFNE, SEMA3D, MBP, WNT7B, CPNE4, EMP1, KDM6A, SERPINA3, SACS, GLRA1, ALCAM, FST, SCN3A, ZBTB16, TXNIP, MT1M, KIF25, ART3, KDM5C, CBLN2, ST6GALNAC5, HILPDA, ADGRL2, ACTA2, ESYT3, MT1X, HSD11B1, EPCAM, FIGN, CSRNP3, PUDP, SLC14A1, KCNH7, ZFX, SRPK3, NRSN1, BCL11A, SYT16, TRIM36, PCDH17, TFAP2A, COMP, SORCS1, DDX3X

Column: 13293_2023_515_MOESM2_ESM.xlsx-CC-Gene
Genes (20): TDO2, ALKBH3, TMEM278, CHURC1, GJC2, GPR37, C11orf87, S100A10, PSD3, DSCAML1, ZFX, EPB41L3, RNF125, SOHLH2, BTBD3, BRAF, CD163, NLRP2, CAMK2A, IFITM1

Column: 13293_2023_515_MOESM2_ESM.xlsx-FC-Gene
Genes (129): DDX3X, FRZB, TDRD12, KDM5C, ANO4, TGM2, KIAA0319, RORB, NEBL, MT1F, GREM1, KLHL1, GSTM1, GABRA4, SIAH3, GLRA2, SCN9A, PIK3R1, MT2A, DNAJB1, CHST7, APOLD1, VSIG4, TPD52L1, SOX4, S100A9, SERPINH1, PPP3R1, NPY1R, GPR34, VWF, SDC4, OR2S2, OR4F6, CHL1, SPON1, EIF2S3, BACH2, FCGR1A, SCIN, STS, NPNT, PPFIBP1, YBX3, SLC14A1, CSRP2, FCGR3A, SLA, CTSZ, CD163, BCL6, SYN3, SEMA3C, KDM6A, GPR22, TMSB15A, SLCO4A1, IL1RAPL2, TSPAN11, GPR37, IGFBP7, PUDP, SLC35F2, GPNMB, PECAM1, NLRP2, TSHZ3, APLNR, THRB, PRKX, GEM, CHI3L1, AMIGO2, CEBPD, CDH8, TIMP1, CP, KCTD12, ZBTB34, ISLR2, LPL, TM6SF1, AHNAK2, GRIN2B, SMIM24, DSEL, ZNF583, EOMES, SCN2A, MS4A6A, HBB, RNASE2, PNPLA4, BAG3, FKBP5, STX19, SRGAP1, MT1X, S100A12, STK32B, TM4SF1, ANGPTL4, HSPA1A, CA12, HACD3, MT1G, SERPINA3, TAFA2, HSPA1B, VASH2, GBP1, IFITM1, CENPQ, SRGN, PCDHB6, LMO7, COL4A5, MT1M, NPY5R, ELMOD1, C17orf78, HILPDA, CLMP, ZFX, S100A8, CCBE1, GPRIN3, ULBP1, MAFF

Column: 13293_2023_515_MOESM2_ESM.xlsx-HIP-Gene
Genes (116): GREM1, ATP1A2, GPNMB, VCAM1, GLRA2, MLF1, DDR2, PROKR2, MGAT4C, ANXA1, S100A10, CFAP47, SLC44A5, STOML3, GABPA, SLCO1C1, PLEKHA3, PLA1A, SLC17A7, SLC7A11, LRRIQ1, AGT, HSPA1B, UCHL1, MT1X, BAMBI, KDM6A, CP, ENKUR, SLC16A1, VWF, WDR49, COL4A5, RIMKLB, TIMP1, ARRDC3, TEKT1, OMD, SPARC, SFRP2, NEBL, S100A8, SLCO4A1, ZIC1, TAFA2, RGS22, S100A9, CCDC146, SLC39A12, FAM216B, EIF2S3, CCSER1, HLA-DRB1, GMNN, IGFBP3, IL13RA2, MSTN, MSN, PNPLA4, MAGT1, CX3CR1, CFAP44, SUMO2, AQP4, S100A12, GJA1, LACC1, AGBL2, TM4SF1, EDNRB, CFAP43, SPAG6, MLC1, TMBIM1, IL5RA, LRP2, ITGA2, CD163, HILPDA, CNTN5, ARMC3, CDH9, ZEB1, SULT1B1, TMEM35A, BHLHE22, SPATA18, ZFX, PDK4, ULBP1, GRAMD2B, ADGRG2, GABRG1, ZBBX, GASK1B, BAG3, SLC1A3, TPST1, TMEM123, OSMR, CFAP54, CHODL, RFTN2, TAS2R20, CTNNA2, LIX1, CHL1, PUDP, DDX3X, GPR22, SERPINA3, ANXA3, CLXN, TGM2, VSIG4, GNG12

Column: 13293_2023_515_MOESM2_ESM.xlsx-MED-Gene
Genes (56): NFKBIA, CT45A5, LXN, BCL6, FKBP5, VSIG4, NPTX2, PRELP, APOLD1, FPR2, BTN1A1, PVALB, GAGE2E, GRP, EPPK1, SAGE1, TDRD12, CXCR1, LDHC, BAG3, SIRAL2, GYG2, ULBP1, YBX3, TSPEAR, ZDHHC19, ZBTB16, MT1X, NLRP2, GLRX, PNLIPRP2, S100A8, CD163, ARHGAP26, SURF1, CT45A2, LY6K, KDM6A, ANKRD22, PNPLA4, AQP9, STS, GBP7, FCGR3A, RPS4X, DDX3X, AKAP14, ZFX, PDK4, HILPDA, DDIT4, HLA-DPB1, MT1M, SYCE1, LGALS2, KDM5C

Column: 13293_2023_515_MOESM2_ESM.xlsx-OC-Gene
Genes (85): TOX, SLITRK3, CLMP, PAK5, MT1M, CHI3L1, DLX5, CKS2, TAS2R19, ZBTB34, HILPDA, FCGR3A, ADAMTS9, SERPINA3, KCTD12, PNPLA4, UNC5C, NXPH1, GABRG1, PIK3R1, TMEM74, GRIN2B, TSHZ3, PUDP, SYN3, KCNC2, PDZRN4, GABRA4, MET, TRIM67, CXXC4, TAS2R20, CACNB4, CDK14, GPR22, CCBE1, KDM6A, KDM5C, BAG3, S100A10, RIMKLB, TAS2R50, SNAI2, KLF8, SLITRK1, ZFX, ERBB4, NOL4, CNTN4, GABRG2, MYT1L, APOLD1, HS3ST4, ANO3, STK32B, GAD1, KIAA0319, RSPO2, FKBP5, NFIL3, TXLNG, ARMH4, SLC14A1, ELMOD1, LMO7, NPY, SIRAL2, CP, BHLHE22, S100A8, FGF12, DLX1, CDH8, KLHL4, RPRM, SCGN, FCGR1A, PROX1, TAS2R3, ARHGAP20, PPFIA2, MMP24, SRGN, GPR52, OSTN

Column: 13293_2023_515_MOESM2_ESM.xlsx-PL-Gene
Genes (154): DIAPH2, ARMH4, EPB41L4A, EPHA7, ST8SIA3, SERPINH1, PTK2B, ZBTB35, ST3GAL1, CDH8, OFD1, AQP4, MET, SIRAL2, RASGRF2, PITPNM3, PPFIBP1, SNX7, CCDC112, STS, GRIN2A, TRIM4, SCG2, SYN3, RWDD4, PTPN13, TRIM36, CEP135, CNTNAP1, OPRK1, MCHR2, SERTAD2, ZNF678, PAK5, DSCC1, ZBTB34, KCTD12, AMER1, FRY, TENM1, GFRA2, KLHL4, NFIL3, FAM117B, GABRA4, RPL22, ZC3H6, IFNGR1, ZNF804B, SPON1, SYNDIG1, PIK3CA, LGI1, GPX7, RORB, CRY1, CCBE1, GREM1, GRIN2B, HLF, NLRP2, ARL17A, ADAMTS3, SHISA2, LHFPL2, MMP24, ZDHHC23, EML1, MYD88, SYNE1, SLC24A3, KDM6A, ATP11C, BAG3, FAM81A, PFKFB3, LRRTM1, EPCAM, STPG1, IL1RAPL2, MRPS17, PI15, FRG1, NALCN, LUZP2, FRMD3, PNPLA4, MYCN, ZNF558, ABRACL, PROM1, SHPRH, GPR52, DDX3X, TIAM2, STK32B, LRRC55, PCDHB3, CDK14, PUDP, RCAN3, IGFBP7, CHSY3, CXXC4, THRB, KDM5C, RELN, S100A10, CD163, LBR, HLTF, ACHE, MARCHF1, PROX1, CDC7, HEMK2, KLF8, PTPRT, CHI3L1, SEMA3A, LRRN2, CACNA1I, CDH13, SOHLH2, ABLIM1, KCNC2, PDE1C, CREG2, CLMP, GABRB1, CYB561, KCNV1, LRP12, RASGRP2, SEZ6L, SSTR1, RAB3B, RNF152, ADAMTS1, IL33R, NEBL, ANKRD50, GPR37, THAP2, RAB27B, SLC16A1, SASS6, LPL, ANO3, PLP2, NPNT, ZFX, MEX3B, OSTN

Column: 13293_2023_515_MOESM2_ESM.xlsx-STR-Gene
Genes (64): ZFX, VSIG4, FCGR1A, HILPDA, SLC7A11, S100A8, ACSS3, PDLIM1, CP, HAPLN1, MARCHF2, PUDP, MLC1, KDM6A, OR1D5, SLC14A1, DDX3X, SOX1, RORB, SLCO4A1, ID1, CD163, KATNAL1, KITLG, C1orf162, XAF1, ACACB, ANKRD9, NLRP2, AQP4, CEP290, PDK4, SLC27A6, CHI3L1, YAP1, CRB2, APOLD1, AP1S2, TUT4, SLC25A41, CCDC6, SYCE1, SERPINA3, COL4A5, EGFR, MORC4, FKBP5, PLPP3, TAS2R20, IGFBP3, OR1N1, ALOX12, PNPLA4, HLA-DRB1, PRKX, IST1, LCN12, CD14, GFAP, TMEM123, DNPH1, KDM5C, SSPN, OFD1

Column: 13293_2023_515_MOESM2_ESM.xlsx-TC-Gene
Genes (140): RELN, EPCAM, RNF152, GPR85, CD163, SLN, PPFIBP1, TENM1, GPR52, HYCC1, BACH2, YBX3, FRY, CD14, LMO7, BHLHE22, SCIN, GRM7, RARB, ZFX, RASD1, RSPO2, DDX3X, ZNF665, DACT1, CHI3L1, OSTN, ARL17A, PROX1, STPG1, LCE1D, PUDP, LCP1, CHGA, CXXC4, PCDHB3, AMIGO2, SATB2, PNPLA4, GPR22, SKAP2, LPL, STS, OR2L2, KDM5C, CCBE1, EIF2S3, RBM24, CP, TXNIP, FZD3, SSTR1, NLRP2, NEBL, GPRIN3, OR10G9, GLRA2, ZNF678, TMEM40, RORB, IL1RAPL2, OR2AK2, FLT3, SCN2A, SOCS2, SLC35F2, IL33R, MEX3B, EDN1, SERPINA3, ARHGAP20, CA10, KCTD12, NAV2, SNX7, EML1, STK31, ACTN2, NPNT, GSDMB, NEUROD6, PTPRK, STK32B, TIAM2, MCHR2, C1orf162, PDK4, PLP2, FOXS1, SLC44A5, ZNF208, RSPO3, CYP3A4, ANO3, TSHZ3, FCGR3A, OSMR, GRIN2B, FLT1, MT1M, ULBP1, TRIM67, SLC16A1, MT1X, SCN9A, IL18R1, PITPNM3, SRGAP1, TTN, ADAMTS9, FRMD3, KLHL1, SULT1B1, NFIL3, RPL35A, GABRA4, FLRT2, SNAI2, NPY1R, ATRX, KDM6A, B3GALT2, HILPDA, PTK2B, ELMOD1, RIT2, MTHFD2, ANKRD36B, VSIG4, KLHL4, CALN1, KIAA0319, FAM151B, MET, ERVMER34-1, CDRT4, SYN3, SYCE1, SLA, ICAM2

Column: 13293_2023_515_MOESM2_ESM.xlsx-THA-Gene
Genes (197): MDGA1, RGS17, ALDH6A1, GPX7, MT1X, PLEKHB1, CFAP418, CD163, PEX5L, PLTP, COLGALT2, SLCO4A1, CXCL12, CALB2, VCAN, LRP2, PNLIPRP2, RND3, FAT4, WNK3, CHI3L1, RPL22, LIFR, PMP22, SYCE1, ZIC1, RANBP3L, CARHSP1, TC2N, TES, FIGN, ATXN3, AGO4, ANXA3, FCGR2A, LPL, ZFP36, PDK4, EPHA3, SLC41A1, GJA1, WSB1, CRYAB, YPEL1, FOXD4L3, FNBP1L, TGFBI, ST8SIA2, SOX4, PCSK2, TRH, MLC1, CD44, FCGR3A, ANKRD50, SLC39A12, HPCA, DAAM2, DGKD, COL4A5, SOX11, ENGASE, ZIC4, S100A9, DOK4, CXXC4, EPHA7, FRAS1, SLC7A11, ZFX, RFTN2, PPL, ARHGEF26, ADGRV1, RFTN1, NKAIN1, CP, EMP1, SCN9A, AHNAK2, RIMKLB, WDR31, SH3PXD2B, FCGR1A, SERPINF1, SLC17A7, NFIB, ZNF678, ST6GALNAC5, TMEM131L, DYNLT1, SLC15A2, SEMA3A, SCIN, ANGPTL4, MEGF10, CCDC80, SLC6A13, ADCY8, EPHA5, ADCYAP1R1, DCBLD1, SLC14A1, N4BP2, GASK1B, SIDT1, ZWILCH, DNAAF1, SLC26A2, ATP1A2, SLC25A41, C1S, TRIM67, ALDH1A2, ABCG2, COLEC12, ZIC3, LIN7C, USP53, ACVR2A, FKBP5, FGF1, PNPLA4, H3C11, TXNIP, ATP13A4, CNR1, HSPA2, SLC4A4, GPR50, CGNL1, DRAXIN, MT1M, TFPI, HTR1A, ZNF124, F2R, RNF2, OXT, ADAMTS3, RUNX1T1, YBX3, TRPS1, PI15, ISLR, CDC42EP3, LIX1, SENP2, FUT1, ACTC1, KDM6A, GYG2, SERPINA3, MYOM1, PLP2, RIMS2, ZNF627, UACA, CHRNB4, SRGN, CHEK1, HTR2A, NLRP2, ADAMTS16, KDM5C, GPR85, MTHFD2, SIX3, NTRK3, CCDC112, TMEM200A, KCNN3, BMPR1B, IGFBP5, PDZRN4, PLK2, NNAT, ID4, PUDP, NT5DC2, ETNK2, LHX2, ARRDC3, C1orf162, TAS2R50, CYP2E1, DDR2, EPHX2, LRRIQ1, QRFPR, ZBTB34, ANKRD27, DPYSL3, IL1B, HILPDA, SHF, MTMR11

Column: 13293_2023_515_MOESM3_ESM.xlsx-AMY-Gene
Caption: Figs. S4 and S5 and Additional file 2 for female-biased genes and Addition file **3**  Additional file 3. The table of male-biased gene in each brain regions with chromosome information and check-tick in all datasets used in this study
Genes (17): UTY, MEGF10, VEGFA, PCDH11Y, USP9Y, NLGN4Y, TMSB4Y, ZFY, FAM81B, RPS4Y1, SPESP1, IGF2, KDM5D, DDX3Y, OLFML3, EIF1AY, RELN

Column: 13293_2023_515_MOESM3_ESM.xlsx-CBC-Gene
Genes (70): PYGM, CYBB, ALDOC, SERPIND1, APOE, NLGN4Y, ZFY, CPZ, LYVE1, SRPK1, SLC17A7, DDX43, FOS, CD74, TMSB4Y, KDM5D, ITGA8, GNG13, TUBA4A, RPS4Y2, RPS4Y1, HLA-DPA1, SLC8A2, C7, SYNGR4, CD14, USP9Y, IQSEC3, SLC6A20, PLCXD1, ALDH1A2, IL16, NR4A2, HS3ST1, PTK2B, NPAS4, VSNL1, CD99, EIF1AY, HSFY2, ZBED1, PPP1R17, PVALB, MGST2, DDX3Y, APOC4, TARBP1, GPR183, CIRBP, CBLN3, PCDH11Y, OGN, GABRA6, DUSP5, EGR1, CRYM, ASMTL, SLC13A4, FMOD, KLK7, SYNPR, UTY, GPR158, LY96, CD24, EGR4, HSFY1, ALDH1A1, RASL11B, RIT2

Column: 13293_2023_515_MOESM3_ESM.xlsx-CC-Gene
Genes (32): SOX9, RPS4Y2, TMEM47, LEPROT, CD99, RAB34, RPS4Y1, PLAAT3, UTY, TMSB4Y, DDX3Y, MT1F, EIF1AY, CTNNAL1, USP9Y, POSTN, RFX4, VWF, DDX43, COL1A2, NLGN4Y, LPAR4, RSPH1, SPESP1, GRHPR, BTBD17, KDM5D, ZFY, PAX6, SDC4, SLC16A9, PCDH11Y

Column: 13293_2023_515_MOESM3_ESM.xlsx-FC-Gene
Genes (174): SLC39A10, TPX2, CDCA2, SPESP1, CA2, CSRP1, NCALD, PLP1, FAM111B, OPN3, EGR1, CARTPT, SST, ASMTL, LYVE1, NEK2, ZBED1, SLC32A1, DACH1, CX3CL1, NUSAP1, NEUROD6, OXR1, FAT1, KIF11, ASPM, RIMS3, TYMS, USP9Y, H2AC4, ASPN, PTTG1, SLC30A3, DUSP6, PLTP, LGALS3BP, NLGN4Y, EFHD1, NDC80, NRN1, RFX4, PLK1, TMEM47, PYGM, PPEF1, CCNA2, GABRG2, ANOS1, HES1, H1-5, LUM, HJURP, VIP, H2BC14, ASF1B, ITIH2, CBLN4, TUBA4A, LGALS1, PLCXD1, DCXR, ALDOC, GJA1, UTY, CCNB2, DDX3Y, LTBP1, TAC1, PCDH11Y, SYT1, NECAB2, APOE, PLA2G5, NCAPH, CTSF, KDM5D, OGN, SSTR4, KIF20A, H1-2, DEPDC1, PAQR6, BHLHE40, RRM2, IGF2, PCSK1, TTK, OR6K2, LIX1, CD24, H2BC3, H3C3, H2BC4, PPP4R4, KIF23, MAL2, GRIK1, FOS, SLC4A4, NEFH, YAP1, H3C1, SLC17A6, HSFY1, KIF18A, PHGDH, H4C4, SCG2, CDC6, RND2, SLC25A18, TRHDE, LAMA1, RNASE1, ZMAT4, PMP22, GABRA1, RGS4, ZCCHC12, TST, PCDH11X, EIF1AY, RPS4Y2, HAPLN1, PBK, CRHBP, GTPBP6, KCNJ10, SNCG, CKAP2L, NUF2, AURKB, EPHA4, CDK1, EMP2, HSFY2, SUCLG2, CDC20, HTR2A, ITGA2, SALL1, CHRDL1, SVOP, PSAT1, COL24A1, THY1, SLC25A6, DLGAP5, GULP1, DEFB123, HLF, NR2E1, ZFY, CNDP1, NRGN, TMSB4Y, CRH, EFEMP1, EDNRB, GAD2, BRIP1, DTL, FREM3, PPP1R17, PAX6, CDK2, SOX9, NMU, RPS4Y1, CD99, SLC17A8, GLI3, SLC1A3, APOD

Column: 13293_2023_515_MOESM3_ESM.xlsx-HIP-Gene
Genes (124): H3C3, H3C12, SSR4, ZFY, PVALB, NTS, NXT1, H2AC16, UTY, SCGN, NOX5, KDM5D, C7, MYL9, PTPN20, TMTC2, NKX6-2, PGLYRP1, SLC2A12, BCL11B, INA, SLC13A4, H3C1, RPS4Y1, NLGN4Y, RGS8, TIMP4, H2BC14, VSNL1, ECRG4, CYB5R2, DDX3Y, OTX2, SYT1, ITIH2, H3C10, H2AC12, CREB3L2, MAP3K11, ACTG2, SPESP1, LCN12, TBL1Y, SNAP25, SNX10, CLDN11, TMSB4Y, AKAIN1, H4C4, PCDH11X, VAV3, NOTCH3, H2AC4, NKD1, RPS4Y2, ASPN, PRND, RNASE1, CD99, XYLT1, BGN, USP9Y, PRELP, TES, CA14, PCDH11Y, COLEC12, MLLT11, GABRD, H4C1, EBF1, CALB1, RPL35, DND1, LUM, RGS4, HSFY1, LGR5, IER3, DDX43, CPED1, PRLR, KCNJ13, GPR183, CLDN1, TCF7L2, SOSTDC1, WLS, NID2, F5, H2BC4, LYVE1, RORB, ENPP2, H4C2, ATP6V0A2, SVBP, UXT, DCLK1, FAT1, AMN, LAMA2, FOLR1, GABRA1, CLN6, MYOF, CLIC6, VWA1, SERPINF1, S1PR5, MT2A, TAC1, EIF1AY, CERCAM, ANO3, RPL36, GRM3, ENTREP2, PLCXD1, LCE1D, MGP, NEFH, NSF, PIEZO2

Column: 13293_2023_515_MOESM3_ESM.xlsx-MED-Gene
Genes (33): EIF1AY, CYB5R2, RGS1, UTY, LCE3D, OR52B4, MAG, KRTAP19-8, CD69, KDM5D, SLC24A2, FOLH1, CERCAM, HSFY1, GPD1, RPS4Y2, RPS4Y1, PCDH11Y, CARNS1, PCDH11X, TMSB4Y, NLGN4Y, DDX43, USP9Y, MOG, ZFY, CNDP1, KLK6, UGT8, ENPP2, CRYBB2, DDX3Y, EVI2A

Column: 13293_2023_515_MOESM3_ESM.xlsx-OC-Gene
Genes (120): CHRDL1, RPS4Y1, NKAIN4, LUM, SLC7A11, EMX2, CDC6, PPP1R17, MEGF10, PBK, EMP2, GJA1, H3C3, DTL, FAT1, H2BC4, RPS4Y2, TYMS, H2AC12, FGF2, PLPP3, CRABP1, CNDP1, PRC1, OGN, H2BC3, FAM111B, PRR18, EXO1, CCNB2, BRCA1, H3C12, TMSB4Y, PLCXD1, SLC2A12, PALLD, HSFY1, BRIP1, KCNJ10, SST, PHGDH, CYBRD1, LRIG3, ETV5, EIF1AY, PLTP, EFHD1, H4C2, EFEMP1, USP9Y, H2BC14, FANCI, H1-5, UTY, HMGB2, LYVE1, H1-2, DEPDC1, HES1, NGB, H4C4, GATM, TBL1Y, LGALS1, SOX9, PON2, CERCAM, PCDH11X, ANXA5, NUSAP1, CDC20, CDK1, LDOC1, FAXDC2, DLGAP5, BMP7, SELENBP1, KIF11, ACBD7, ENKUR, SERTAD4, MKI67, DCXR, CDKN3, GLI3, TRPC3, HEY2, ZFY, PCDH11Y, NEK7, NR2E1, VARS2, FGFR3, ST18, STK17B, MIS18BP1, PVALB, CDH20, SLC1A3, NCAPG, CCN2, KDM5D, H3C1, PSAT1, MOXD1, SUCLG2, DDX3Y, PREX2, ATP8B1, EGR1, H4C1, RCN1, CD24, STOM, H2AC15, ITGA2, MAD2L1, LIX1, PAX6, NLGN4Y

Column: 13293_2023_515_MOESM3_ESM.xlsx-PL-Gene
Genes (181): H3C3, CYBRD1, CX3CL1, MYOF, H1-2, MYL9, HAPLN1, EOMES, AHI1, FZD8, ITGA2, RNF182, CRYM, SLC1A3, CALD1, BUB1, PPP4R4, C3, CSF1R, P2RY12, PDPN, DNAJB14, GRIK1, CRHBP, NUSAP1, HLA-DPA1, RNASE1, EIF1AY, VIP, EZH2, NEK2, APOE, BTBD17, PIPOX, TYMS, PLA2G5, CBLN4, APOD, RRM2, NRIP3, PARM1, CALB1, ALDOC, SDC3, KDM5D, ZFHX4, TAC3, PAMR1, CSRP1, SLC13A5, APIP, GJA1, SVBP, VIM, GAD2, PBK, ZFY, SST, BMP7, SLC1A2, CCL2, RGS4, NR2E1, DLGAP5, SLC7A10, LGALS1, SLC18B1, PDE1A, KRT222, NOTCH2, RPS4Y1, PMP22, PCLAF, LHX2, PCDH11Y, RBP1, CCNB1, MRO, PYGM, ZNF217, SELENBP1, ZFP36L1, NCAPG, H2BC14, CAMK2A, DTL, PTTG1, SPP1, TIMP1, CDC20, SLC7A11, PLP1, FXYD1, ST18, MMD2, GPC5, H1-5, FOS, CRABP1, GPR39, CCNB2, TFAP2C, PPP1R17, PAX6, MOXD1, GLUL, TES, GLIPR1, KCNJ10, MCTP1, CDH18, IFI44L, CBR1, F3, PON2, SYP, MKI67, HSD17B6, DYNLT1, EFHD1, SLC25A18, ATP1B2, SERPINF1, EGR1, FKBP10, H3C2, SLC15A2, ARHGDIB, ZMAT4, SLC30A3, RTRAF, CD38, NBEA, SYNE2, HSPB1, CST3, RBIS, NPR3, PLTP, SLC4A4, GLI3, H3C11, ATP1A2, GJB6, MIS12, UTY, DDX3Y, RGS5, LTBP1, H4C13, PIK3R3, RFX4, LYN, H2BC3, DIRAS1, CD53, CX3CR1, USP9Y, LYVE1, RANBP3L, TMSB4Y, PSD3, CCNA2, CA2, SFRP1, SELPLG, BIRC5, PRC1, RPS4Y2, SELENOP, CRH, SOX9, CKS2, ANP32E, NLGN4Y, RGR, HMGB2, PREX2, NUAK1, SLCO1C1, TUBA4A

Column: 13293_2023_515_MOESM3_ESM.xlsx-STR-Gene
Genes (121): MAPRE3, CYB5R2, ACTG2, KIFAP3, UTY, RNF212, THY1, KCNA1, SNAP25, PCDHB10, CD37, CCL3, PPP1R1B, RPS4Y1, CERCAM, EIF1AY, KDM5D, PCDH11Y, ZFY, NDUFB6, P2RY12, UBQLN4, NPY, BEX2, TP53INP2, CX3CR1, TMC7, PKIB, SCG5, UGT8, CAMKV, SDHC, DDX3Y, CHIT1, QRFPR, LPAR5, PLCXD1, SNCA, C3AR1, GPR183, SH3RF2, CMAS, FGF12, ZNF223, AIF1, SELPLG, SPESP1, CD53, TAC1, APIP, TYROBP, CPED1, LAPTM5, TLR6, PFKFB2, ITFG1, PDXP, NPAS4, USP9Y, TGFBI, PIGH, CCDC3, KCNJ4, HRH2, IGSF6, TREM2, NLGN4Y, BLNK, LRIF1, TRMT61B, EVI2B, TBL1Y, PDYN, OPALIN, HIVEP2, SVBP, HSFY1, ARHGDIB, ABRACL, PDZD2, GAL, MIS12, OLFML3, KCNJ2, SYT1, CD99, LTF, RNF182, OLR1, RGS4, RGS2, P2RY13, ATP6V0B, RPAIN, BRS3, IRF8, PENK, CAMK2B, ATP1A1, PPM1E, CSF1R, COPS4, C3, ADORA3, TMEM35A, SNAI2, SERTAD4, PPID, RPS4Y2, CPM, CD68, RNASE6, TUBB4A, DBR1, ETV5, ZNF285, GABRG2, HPGDS, TMSB4Y, CD24, APBB1IP

Column: 13293_2023_515_MOESM3_ESM.xlsx-TC-Gene
Genes (195): EMP2, CPED1, NPTX2, ABCA1, PVALB, ZNF91, HSFY1, TSHZ2, GAD2, PSAT1, RPS4Y1, ZFY, FKBP10, PDLIM5, FZD8, HSPB1, TUBA4A, CDK2, CCNB2, LTBP1, CCNA2, EDNRB, NCAPH, ALDOC, MLC1, USP9Y, APIP, ABRACL, KIF20A, ANP32E, SDHC, TTYH1, FGFR3, RFX4, CDKN3, PIK3R3, HES1, SYNE2, CDK1, DDX3Y, CST3, VIM, PBK, SELENOP, LIX1, CCNB1, NUSAP1, H2BC4, KCNJ10, COLEC12, PSMB7, SLC4A4, KIF11, LUM, GJB6, LAMP5, CX3CR1, ZFHX4, FAT1, RRM2, CHRDL1, TIMP1, CYBRD1, NDC80, NPR3, H2BC14, RGS4, CXXC5, SLCO1C1, SLC39A12, MFGE8, MOXD1, CERCAM, FABP7, SDC2, PAXBP1, MLF1, EMC6, NOTCH2, ARHGEF6, H2BC3, PRODH, NLGN4Y, ASPM, MKI67, CD99, BRIP1, TMSB4Y, EFHD1, SOX9, ZIC1, CSRP1, PMP22, TFAP2C, GDPD2, IQGAP2, TOP2A, EIF1AY, NCAPG, TFAP2D, MT1F, FAM111B, LYVE1, GPR19, ABHD3, GATM, AXL, NUF2, SVBP, TNC, ATP1A2, ITIH2, CXCL14, SLC1A3, PDGFD, PYGM, PTTG1, PCDH11Y, ITGA2, PCDH11X, ZFPM2, HMGB2, RND2, SLC35B1, LGALS3, EFEMP1, PHGDH, MT1G, PRPF38B, SLC15A2, KIF23, TYMS, SPP1, YAP1, PAX6, PREX2, APOE, EGR1, GLI3, ENPP2, TIMP3, H1-5, PNP, LEPROT, VCAM1, PDLIM3, NR2E1, MMD2, BTBD17, MTCH2, DEPDC1, FAM167A, NKAIN4, LRIG1, DTL, DOCK1, RPS4Y2, PRC1, LPAR4, ACAA2, UTY, HAS2, LGALS1, MAOB, H2AC4, GAD1, DLGAP5, LGALS3BP, CRH, OGN, GJA1, CKB, ENKUR, PON2, CD24, PLA2G7, BUB1, TASP1, H3C3, MT2A, PPP1R17, PDPN, MIS18BP1, MT1H, GSTM5, BMP7, SULT1C4, KDM5D, CDCA2, ID1, PLTP, SLC7A11, PLK1, CDC20, SEC11C

Column: 13293_2023_515_MOESM3_ESM.xlsx-THA-Gene
Genes (153): HLA-DMB, GPR158, HLF, MAOB, ZFPM2, ZFY, CD74, VAMP8, TYROBP, CX3CL1, LY86, CD300E, CD14, VAMP1, AIF1, APOE, CD24, CD38, RNASE6, PCDH11Y, DCHS2, H3C3, CA2, BAMBI, TMEM63A, UTY, DDX3Y, EIF1AY, ID2, CD5L, PRKCG, CTSC, SHISA6, RASGRF1, IGSF6, CLDN11, AQP1, GFRA2, GNG13, CBLN2, TMSB4Y, LY6G6C, FLRT3, COMMD6, TREM2, CARNS1, SLC7A10, TNR, SLC33A2, SCIMP, ULBP1, ALDH1A1, TUBA4A, APOD, SCN2B, ITGA4, SRPX, CAPG, H3C7, RPS4Y1, ETV1, SLC37A2, P2RX7, UGT8, CXXC5, LGALS1, PPP1R27, SLC24A2, IER3, MAL, CKS2, GPNMB, ITGB2, PYGM, STXBP6, ADRA1D, NEFH, CLMN, C1QC, ITGA8, EFEMP1, HDAC9, CHRNA6, RPS4Y2, RPS14, PAPPA, KCNJ3, HCK, NLGN4Y, GFAP, UCP1, STOML2, USP9Y, CRABP1, PSMB6, GAL, ZCCHC12, RDH12, SYNDIG1, DRG1, FOXS1, ABHD12B, LHX5, SLC15A3, LGI3, COXFA4, IFI30, SLC25A18, INHBA, BCHE, BCAS1, MAG, INKA1, CPNE9, MYO1B, RPAIN, LCP1, ALDOC, RPE65, PADI2, RARB, POU6F2, CHIT1, SNCG, HLA-DPA1, TMT1A, SORL1, ENPP2, RGS16, GAD2, HSFY1, MAGEE2, MOG, GSDME, TRHDE, KCNA1, H4C2, KDM5D, LAIR1, FXYD1, RBP1, CD68, PCDH11X, CD37, PLA2G7, GLDN, DYNC1I1, PLP1, PVALB, SLC25A11, APIP, CMC1, RAC2
